Paper: PMC11601903
Gene lists read by software from the paper's tables and supplementary files (Rummagene). Names were converted to human gene symbols, whatever the organism studied; row order is not kept.

Column: jciinsight-9-175998-s107.pdf-1-Name_of_gene
Genes (33): ABCD4, AMER1, APOA1, ANKS6, AP2S1, ACTC1, APOB, ALG9, APRT, AGT, ACTN4, ABCC6, APC2, ACE, ALPL, AMN, ACVRL1, APC, ACP5, AGXT, ACTA2, AGTR1, ALMS1, AGPAT2, AQP2, ACTG2, ANLN, ANOS1, AHI1, ACTB, AFF4, ALG8, ADAMTS13

Column: jciinsight-9-175998-s107.pdf-1-Name_of_gene_1
Genes (33): DNMT3B, CYP21A2, DLL4, DIS3L2, DLL3, CUBN, CYP24A1, COX8A, DCHS1, DNA2, CPT2, CYP17A1, CPT1A, CREBBP, CTNS, DHCR7, CRB2, DCDC2, DMP1, CYP11B1, DPH1, DLG3, CUL3, DDX59, DNAAF1, CSPP1, DGKE, CYP11A1, CRTAP, DKC1, CTC1, DNASE1L3, DLX4

Column: jciinsight-9-175998-s107.pdf-1-Name_of_gene_2
Genes (33): IFT43, ITGA6, INF2, IFT27, ITGA8, ITGB4, HSPA9, ITGA3, HSD11B2, INPP5E, HSD17B4, HYLS1, IFT140, KANK2, HRAS, KAT6B, HSD17B3, JAG1, KANK4, KCNA1, KANK1, IRF6, HSD3B2, IFT122, IFT172, HSPG2, INVS, IQCB1, INPPL1, KANSL1, INSR, IFT80, JAM3

Column: jciinsight-9-175998-s107.pdf-1-Name_of_gene_3
Genes (33): PIGA, PEX2, PEX3, PLCE1, PIK3CA, PKD2, PIEZO2, PEX11B, PEX14, PHEX, PITX2, PEX1, PEX16, PET100, PEX19, PHGDH, PGM3, PEX5, PEX12, PIGL, PEX13, PGK1, PDSS2, PIK3R2, PIGT, PLG, PKD1, PEX6, PKHD1, PEX10, PIGN, PEX26, PKP2

Column: jciinsight-9-175998-s107.pdf-1-Name_of_gene_4
Genes (33): SMC1A, SMARCE1, SLC4A1, SLIT2, SRCAP, STX16, SUCLA2, SLC6A19, SLC37A4, SPECC1L, SOX9, SMAD3, SOX11, SPINT2, SLC3A1, SLC7A9, STRA6, SLC7A7, SLC4A4, SLC5A2, SMAD4, STUB1, SLX4, SLC6A20, STRADA, SOX18, SMARCAL1, STK11, NHERF1, SMOC1, SOX17, STAR, SNRPB

Column: jciinsight-9-175998-s107.pdf-2-ARHGDIA
Genes (36): BBIP1, ARID1A, AUH, BCS1L, ARL13B, B4GAT1, ARL6, BBS1, BMPER, BRAF, ARNT2, ARID1B, ATP7B, ATP6V1B1, B2M, ATP6V0A4, BBS12, AVP, BRCA1, B9D1, B3GLCT, BBS10, AVPR2, ASXL1, BBS5, ARMC5, BBS2, BBS9, ATP7A, BBS7, BBS4, BMP4, BCOR, B9D2, BMPR1A, ARX

Column: jciinsight-9-175998-s107.pdf-2-DSC2
Genes (36): EMP2, EIF2AK3, FAN1, EHHADH, FANCB, EFEMP2, ETFDH, EGF, ERCC8, ETFB, FANCE, FAM20A, DSP, ENPP1, ESCO2, ENG, FANCF, EVC2, DYNC2H1, DSTYK, ERBB3, FANCD2, ERCC4, EPG5, EDNRA, DSG2, FAM20C, EBP, EIF2B4, EYA1, ERCC6, FANCA, FAH, EVC, ETFA, FANCC

Column: jciinsight-9-175998-s107.pdf-2-KCNH1
Genes (36): LONP1, LAMB3, KIF14, KDM6A, LFNG, KMT2D, KCTD1, LTBP4, LRP2, KDM1A, KYNU, KCNJ10, LMNA, LAMB2, KCNQ1, MAFB, KCNJ1, LCAT, KL, KIF7, KCNJ5, LYZ, MAGED2, LDHA, KRAS, LZTFL1, LRIG2, MAP2K1, LDLR, LMX1B, LRP4, KLHL3, LPIN1, LMBRD1, LAMC2, KCNH2

Column: jciinsight-9-175998-s107.pdf-2-PLOD1
Genes (36): PYGM, RAP1A, PRODH, PRPS1, PUF60, PSAP, PRKAG2, PMM2, PMS2, RAB3GAP2, REN, RAI1, RBM10, PTEN, PRKCD, PORCN, PQBP1, PNPLA6, RECQL4, PPP1R15B, POR, RAB3GAP1, PTH, PTH1R, RAB23, POMT1, RAD51C, RB1, RBBP8, PROKR2, POMC, RAP1B, RBM8A, PTPRO, RAB18, PTPN11

Column: jciinsight-9-175998-s107.pdf-2-SUGCT
Genes (35): TBX18, TMEM67, TRPC6, TMEM43, TMEM216, TCTN3, TREX1, TMEM231, TACO1, TNNI3, TNNT2, TMEM237, TCTN2, TNFRSF1A, TRAIP, TPM1, TGFBR1, IFT54, TBC1D20, THOC6, TMEM70, TNXB, TP63, TBC1D24, TMEM138, TAPT1, TP53, TFAP2A, TRIM32, TGFBR2, TMCO1, TBCE, TRNT1, TRAP1, TRMT5

Column: jciinsight-9-175998-s107.pdf-3-BRCA2
Genes (35): BSND, C1QA, CEP41, CEP120, CDC73, CEP104, C3, BUB1B, C4A, BRIP1, CFHR5, CC2D2A, C1QC, CD96, CEP290, CDC5L, CCDC22, CDKN1B, C1QB, CASR, CACNA1S, CDKN1C, C2, CAD, CD81, CD19, CFH, CD151, CASP10, CEP83, CA2, CENPF, CEP164, CCBE1, BSCL2

Column: jciinsight-9-175998-s107.pdf-3-FANCG
Genes (35): FBXL4, FGA, GBA1, FUZ, FANCM, FGFR1, FGFR3, FN1, FXYD2, FLNB, GATA6, FBN1, FREM1, FKBP14, GCDH, GALNT3, FREM2, FAT4, FANCL, FANCI, GATA3, FLNA, FLT4, FOXF1, FGF23, FOXC2, FGF20, FGFR2, FBLN5, FRAS1, G6PC1, FLCN, FASTKD2, FOXC1, FGF10

Column: jciinsight-9-175998-s107.pdf-3-MAP2K2
Genes (34): MMACHC, NEK1, MVK, MYH11, MKKS, MKS1, NBN, MEN1, NAA10, MESP2, MYL2, NF1, MSH2, MAPRE2, MYH7, MRPS22, MYBPC3, MBTPS2, NEK8, MTM1, NECTIN1, MLH1, MYCN, MNX1, MYO1E, MEFV, NARS2, MUC1, NEXMIF, MUTYH, MYH9, MSH6, MYL3, NF2

Column: jciinsight-9-175998-s107.pdf-3-RERE
Genes (34): RIPPLY2, SC5D, SCN4A, RPGRIP1L, RPL35A, RRM2B, RPS24, RET, RPS10, RMND1, RIPK4, SALL1, SALL4, RPL5, RIN2, RTTN, SCN5A, RYR2, ROR2, RPS28, RPS29, RYR1, RPL11, RPL26, RPS19, RPS26, SCNN1A, ROBO2, RPS17, RPS7, SCARB2, SBDS, SCNN1B, SARS2

Column: jciinsight-9-175998-s107.pdf-3-TRPM6
Genes (35): VIPAS39, WAS, WNK4, TTR, VPS33B, WNT3, WNT4, TSR2, TXNL4A, UPK3A, UBE2T, TSC1, SKIC3, DYNC2I2, UMOD, DYNC2I1, UQCC2, WDR73, WNK1, VANGL1, UMPS, TTC8, VHL, WDR19, UBR1, TSC2, WNT5A, TWIST2, USP9X, WDR35, WFS1, UPB1, WNT7A, TTC21B, WDPCP

Column: jciinsight-9-175998-s107.pdf-4-CFI
Genes (28): CLDN19, COX10, COQ8B, COL3A1, COL4A1, COL4A3, COL4A5, COPA, CHD7, COQ7, COX20, COQ9, CLDN16, CHRM3, CHST14, COQ6, CLCNKA, CLCN5, COX7B, COQ2, COL4A4, COX6B1, COL18A1, CLCNKB, CISD2, COX14, CNNM2, COL5A1

Column: jciinsight-9-175998-s107.pdf-4-GCM2
Genes (27): HNF1B, HOXA13, GSN, GPC3, GLI3, GRHPR, GDF2, GNAS, GNA11, GLIS2, GDNF, HBB, HOXD13, HOGA1, HES7, HNF1A, HNF4A, HDAC8, HPS1, HGD, HPSE2, GRIP1, GLB1, GNB1, GLA, HPRT1, GLIS3

Column: jciinsight-9-175998-s107.pdf-4-NHP2
Genes (28): NOTCH2, OCLN, NPHS1, NIPBL, NUP93, PC, NPHP3, PDSS1, NLRP3, PAX2, OCRL, PCSK9, NPHP1, NR3C2, NSDHL, NPHS2, PALB2, OFD1, NSD1, PDE6D, OTC, NOTCH3, OPLAH, NR0B1, NPHP4, PAF1, NUP205, NUP107

Column: jciinsight-9-175998-s107.pdf-4-SCNN1G
Genes (28): SLC2A9, SIX2, SLC12A3, SLC34A3, SLC12A1, SLC36A2, SCO1, SDCCAG8, SETBP1, SERPINH1, SF3B4, SDHD, SLC22A12, SIX5, SEMA3E, SLC2A2, SLC34A1, SDHB, SHH, SDHAF2, SLC16A12, SDHC, SLC2A10, SLC1A1, SIX1, SLC26A4, SLC25A1, SI

Column: jciinsight-9-175998-s107.pdf-4-WT1
Genes (18): XDH, MMUT, ADA2, LARS1, YAP1, ZNF423, XRCC4, ZAP70, CILK1, XPNPEP3, ZNF687, COA8, ZMPSTE24, ZIC3, CCNQ, CPLANE1, ELP1, XYLT2
